Gene lists read by software from the paper's tables and supplementary files (Rummagene). Names were converted to human gene symbols, whatever the organism studied; row order is not kept.

Genes (37): PITX1, TPM2, TPM1, MYH2, TMEM123, HOXD13, HOXC13, MTHFR, APAF1, MYH8, HOXD10, SORCS1, MYH1, TBX4, FOXN3, ZNF664, RIPPLY2, HOXD12, NAT2, GLI3, CASP9, HOXA9, BID, BCL2, CASP3, MYH3, NAT1, ANXA3, NCOR2, CHD1, TNNC2, IGFBP4, COL9A1, MMP7, FLNB, CASP10, CASP8
Column: medscimonit-26-e925249.nxml--User_Id; medscimonit-26-e925249.nxml--Gene_symbol
Caption: to the mutation was in non-coding regions. We ultimately employed 37 genes shown in **Table 1**  Gene informationANXA3APAF1BCL2BIDCASP10CASP3CASP8CASP9CHD1COL9A1FLNBFOXN3GLI3HOXA9HOXC13HOXD10HOXD12HOXD13IGFBP4MMP7MTHFRMYH1MYH2MYH3MYH8NAT1NAT2NCOR2PITX1RIPPLY2SORCS1TBX4TMEM123TNNC2TPM1TPM2ZNF664

Paper: PMC7462570
